Source: Rummagene, which extracts columns of genes from supplementary tables. Genes are given as human symbols even where the study used another organism, and not in the table's order.

Genes (20): MAOA ACO2 LGALS1 NCAPH2 PCBD1 PTPRG CD1D CBR1 HSD17B10 HCCS ACAT2 ETFDH RETSAT PDHA1 HSD17B11 MLYCD DECR1 PSME1 EPHX1 ACSL1
Column: 12944_2022_1687_MOESM2_ESM.xlsx-S3-Table_S3_model_genes_and_Coef_value
Caption: gene set in a single sample according to the overall expression level of genes [3**1**]  Additional file 2

Genes (82): CYTH4 TMT1B THBS1 CX3CR1 CCL23 HOXA9 TRH PRDM16 PRRT4 SPATS2L HOXA7 LDLRAD3 DDIT4 HGF SORT1 PALM PPBP CBR1 HOXA5 AREG ITGAX PF4 CTSL HOXB5 BEX3 HOXA4 CYTL1 GABRE HOXB3 CRIP1 CAVIN2 HOXB4 LILRB2 IFI30 CLEC11A PBX3 SHANK1 LILRB3 ANXA8 UGGT2 SPINK2 RAB27B LILRB4 LPO MPO CD36 HOXB2 HOXA3 NKX2-3 HK3 HOXA10 MEIS1 SYTL4 IGF2R TCEAL9 HOXA6 LGALS1 FGR JAML VNN1 HNMT ZNF532 PLA2G4A MS4A3 DNM1 DOCK1 ST18 ALDH1A1 FGD2 ELANE UGT3A2 CD163 SGMS2 SEL1L3 MYOF SCHIP1 ADGRG1 NTNG2 HOXB6 TMEM273 SLC8A1 CPNE8
Column: 12944_2022_1687_MOESM2_ESM.xlsx-S5-Unnamed_4
Caption: gene set in a single sample according to the overall expression level of genes [3**1**]  Additional file 2

Paper: PMC9404605
